Paper: PMC8561636
Source: Rummagene, which extracts columns of genes from supplementary tables. Genes are given as human symbols even where the study used another organism, and not in the table's order.

Column: EMBJ-40-e108648-s004.xlsx-Data-Unnamed_7; EMBJ-40-e108648-s004.xlsx-Data-Unnamed_279; EMBJ-40-e108648-s001.xlsx-Data-Gene_Name
Caption: gel‐loading variations based on the total abundance of all detected MitoCarta 2.0 proteins (Dataset **EV2**)  Dataset EV2  Click here for additional data file
Genes (967): CHCHD2, MRPS6, PYCR1, ALDH2, DECR1, APEX1, UQCC2, NIT2, MCU, PLAUR, MRPL39, ABAT, PET100, NDUFA5, ATAD3A, MRPL13, NIF3L1, MRPS18B, MT-CO1, ACSF2, DUT, PRELID1, AIFM1, HIGD2A, CYB5R2, GOT2, NOA1, LRPPRC, MRPL9, MRPS5, MPV17L2, POLRMT, LACTB2, NAXE, NDUFA9, ALDH1L2, PTRH1, IDE, BCKDK, TFB1M, SYNJ2BP-COX16, HSD17B10, MPC1, LIAS, FH, MRPL55, MTX1, HK2, PTCD2, MRPL35, UQCRC1, MICU2, PNPO, PEX11B, ETFB, CLIC4, NDUFA3, GLUD1, SLC25A53, SLC25A28, ACADVL, MGME1, DMAC2, ABCD3, ATP5F1E, THG1L, SND1, SLC25A10, ROMO1, NDUFB3, FDXR, CMC2, ACADL, ACO1, TUBB3, SDHA, PDPR, GTPBP6, PRDX3, TEFM, FDPS, COX15, COASY, BCL2L13, SLC25A40, HCCS, ATP5IF1, C1QBP, COX14, FAM185A, ACAA2, ATPAF2, MT-ND4, CYB5B, MRPL23, NUBPL, CHCHD5, TKT, HACL2, TIMCC, VARS2, LAMC1, GFM1, USP30, CRAT, ALDH4A1, ACAT1, MTFP1, TTC19, TIMM9, ALDH3A2, TOMM40, SLC30A9, DGLUCY, MTCH1, ACAD11, NDUFB4, RPL34, RIDA, GPAM, TIMM10, ALKBH7, IBA57, ACOT9, CYCS, PET117, HEBP1, RPS15A, SLC25A4, TMEM126B, NDUFS6, ACOT13, DNAJC15, TMEM11, NME3, SLC25A23, GFER, ATP5MF, NIT1, RAB24, NLN, NFS1, OXLD1, YRDC, CCDC127, NUDT9, ALAS1, THNSL1, NDUFS3, SCCPDH, MRPL16, ALDH18A1, DHRS7B, MRRF, ISOC2, GUK1, ECHDC1, PTGES2, MRPL52, HINT2, COXFA4, TIMM22, DCTPP1, ECI2, NDUFB5, PHB2, MIMS1, EHHADH, PDK3, MRPL15, PDP2, KGD4, ACACA, GAPDH, MRPS28, TRAP1, NDUFS5, SSBP1, CISD2, YME1L1, SPATA20, COQ9, PDP1, ME2, RTN4IP1, COX7A2L, SQOR, MIPEP, NDUFB10, TIMM17B, MOCS1, AGK, MMAB, TSPO, FAM162A, MTCH2, ECI1, MRPL3, HINT1, DNM1L, ATAD3B, MICOS13, MRS2, SLC25A25, GATC, GUF1, MT-ND2, MAVS, PPTC7, HINT3, CASP8, MRPL41, ACP6, MRPS30, PTDSS2, NSUN3, MRPL22, CAT, CISD1, PTPMT1, BCS1L, NNT, IDH3G, NDUFA8, MRM1, CHCHD4, AGR2, SOD2, RSAD1, ABCF2, HEMK1, RDH11, NRDC, ATP5F1D, COQ6, COX6B1, CYC1, MRPS31, MRPL32, MRPS25, RMDN3, TRNT1, MRPS34, TRMT2B, ATP5F1A, YBEY, ETFDH, MRPS18A, NDUFS2, MRPS26, COA8, MCAT, COA6, NDUFA1, CAPN1, DLST, MT-CO3, PC, ATP5F1C, BCKDHA, QDPR, AARS2, NDUFV3, PMPCA, NDUFAF7, SCO1, DNLZ, HMBS, ALDH5A1, MTRES1, TIMM8B, MDH2, MTARC2, MTIF3, GCDH, NARS2, NDUFS1, LIPT1, GATB, SOD1, SDR39U1, ACSS1, SELENOO, OGDHL, MRPL44, DIABLO, NDUFB2, MALSU1, OMA1, COX20, FBXL4, SLC25A46, HSDL1, D2HGDH, NIPSNAP2, ALDH9A1, SDHAF4, BAD, TACO1, MRPL54, OGDH, ABHD10, CCDC90B, RPUSD3, LYRM7, MRPL47, GNG5, RDH13, COX11, MTHFD2, TUFM, TRMU, MT-ATP8, MT-CYB, AASS, MPC2, TARS1, TMEM143, MRPL14, GRPEL2, MFN1, GLOD4, TMEM14C, SLC25A38, PISD, SDHAF2, PTRH2, ATP5F1B, TPI1, SARS2, FPGS, KYAT3, MT-ND5, MAIP1, MRPL19, TOMM5, PDK1, TMEM205, BAK1, TRIT1, MUL1, CLPB, TIMM13, ETFRF1, CHDH, GNPAT, COX5B, TMEM70, HSD17B8, CYB5A, KIF1B, TXNRD2, EARS2, MSRB2, RAB35, ACAD10, LYRM2, MRPL48, SDHAF3, SUPV3L1, MRM3, NUDT6, MRPS35, SLC25A3, COX16, OXSM, FHIT, CLPP, COQ2, ARL2BP, RBFA, CISD3, PDSS1, LAP3, SLC25A33, FIS1, FASTKD5, ATP5PF, UQCRQ, WARS2, AUH, TXNDC12, COA4, ATP5MJ, BOLA1, ATIC, MRPS9, BDH1, PRDX6, TOMM7, MT-ATP6, NDUFA11, TOMM34, NT5DC2, SUCLG2, IARS2, NDUFAF5, UQCC1, BAG3, ELAC2, SLC25A32, HSPA8, UQCRB, MPST, MRPL45, MAOB, COQ5, MTO1, PGS1, CS, FKBP8, RMDN1, NDUFV2, MRPS17, ABCB6, FOXRED1, MRPS11, NUDT19, CMC4, MRPL34, SLIRP, SLC25A1, SLC25A35, CBR3, CPT2, GRPEL1, AHCYL1, OCIAD2, NDUFB9, IDH1, QTRT1, HSPE1, COX5A, HMGCL, GPD1L, DUS2, AIFM2, VDAC3, RCC1L, SLC16A1, SNAP29, GTPBP3, HSD17B4, IMMP2L, TRMT5, NDUFAF6, METAP1D, BID, DDAH1, ACOX1, LYPLA1, NAXD, COX7A2, REXO2, ANXA6, ECSIT, SLC25A19, UNG, MMAA, TIMM29, MTG2, MRPL33, TSFM, ISCA2, PCCB, NT5DC3, RPIA, CYSTM1, PDHA1, SFXN2, BPHL, ENDOG, HADHA, NUDT5, CHCHD7, TK2, ALDH1B1, ATP5MG, CYP27B1, ADSL, TIMM10B, CRLS1, PLGRKT, FARS2, CD46, PYURF, MACROD1, SLC25A6, CYP27A1, MRPS7, PARS2, SPRYD4, SURF1, COA1, ATP5PB, NDUFA2, RHOT1, AGPAT5, QRSL1, SDHB, MT-ND1, SLC25A15, PDSS2, HK1, TOMM22, COQ4, COX7B, SHMT2, SLC25A24, C2orf69, DAP3, CARS2, PARL, NDUFA6, IVD, METTL17, DGUOK, ISCA1, MTERF3, COX4I1, YARS2, MRPL11, VDAC2, NME4, UQCRH, PACSIN2, ATPAF1, FDX1, OPA1, ABCB7, MRPS18C, MCCC2, NCEH1, IDH3B, MSRA, MTHFS, CRYZ, THEM4, PNPT1, GDAP1, COX19, CMC1, DCXR, MRPL2, SFXN3, DLAT, ETHE1, NME6, MARCHF5, GRHPR, HSCB, MRPS10, LARS2, TIMM50, BCKDHB, SLC25A14, MRPL42, MMADHC, TMEM186, FUNDC1, ATP5ME, ATP5PD, ATAD1, CHCHD10, FUNDC2, SLC25A51, NDUFC1, TMEM126A, TRMT61B, MRPL57, NDUFA7, COMT, SLC25A17, SLC25A21, TMEM65, AMACR, MRPL17, LYRM4, MRPL40, NIPSNAP1, FTH1, MTX3, AFG1L, LYPLAL1, COA3, MECR, MRPL4, TAMM41, SLC25A26, POLG2, PDF, TIMM21, MRPL1, CPT1A, SFXN5, SIRT5, CSKMT, STARD7, DNAJC19, SLC39A9, FEN1, GCAT, COQ7, NDUFB1, MRPS14, MTRF1L, PREPL, PYCR2, COA7, AFG3L2, NUDT2, TOMM20, MRPS22, CLYBL, PRORP, LDHB, NGRN, NDUFB11, ECHS1, PITRM1, FASTKD1, MRPL12, COX8A, SLC25A16, UQCR10, ACOX3, ATP5MK, GLRX2, NIPSNAP3A, NDUFAB1, OXCT1, COX6C, SLC25A13, RARS2, ALDH7A1, MRPS15, BNIP3L, MCUB, TOMM70, MTFR1L, BOLA3, PCCA, RHOT2, MT-ND6, MRPL18, PRDX2, ACAD8, PTDSS1, RCN2, SLC25A22, TST, GPD2, MTFMT, HSPA9, UQCRC2, NDUFA12, TIMM23, NDUFV1, SLC25A36, UQCC3, HADHB, CLPX, C15orf40, SPR, NFU1, GRSF1, HTRA2, ME1, AK4, COQ3, RPS18, IDH2, COA5, MRPL21, NDUFC2, PNKD, DMAC2L, METTL15, FASTKD4, EIF3J, MPV17, MRPS23, DHRS4, DHX30, MRPL51, RPS14, COQ8B, MTPAP, LETMD1, PAICS, NDUFAF3, CKMT1A, RDH14, TIMM44, MISO1, MIMS2, ACSF3, FXN, SCO2, ECHDC3, SLC25A20, MRPS33, NDUFA13, DNAJC11, SLC35F6, IDH3A, SLC25A37, MCUR1, UQCR11, OPA3, SLC25A29, PPA2, POLG, LYRM1, RARS1, OCIAD1, MRPL28, MGST3, FKBP10, SUOX, ACAA1, HADH, FECH, TMEM177, TRMT1, OXA1L, TOMM40L, POLDIP2, TRUB1, GHITM, RAB32, SIRT3, XPNPEP3, PDHB, SDHC, TRMT10C, MCCC1, MRPS21, VWA8, ACADS, SPG7, DCAKD, MRM2, MTHFD1, RFK, GLDC, SLC25A5, ABHD11, MIX23, AKAP1, PHB1, NDUFA10, BCL2L1, ADCK1, MRPL43, MRPL53, LONP1, DHCR24, PLPBP, TMLHE, ACSL4, TOMM6, TFB2M, PRDX4, NAGS, MMUT, NDUFAF1, BLTP2, NUDT8, MRPS12, PDK2, ATP5PO, PARP1, MRPS24, TRUB2, NSUN4, OXNAD1, NT5C, TIMM17A, DLD, SUCLA2, SUGCT, DDX28, PPIF, FAHD1, GATD3, ABCB10, LACTB, FASTKD3, PPOX, SDSL, C15orf61, NDUFS7, GSTO1, AK3, SDHD, BAX, GPT2, MRPS27, EXOG, UCP2, SLC25A12, COX6A1, TFAM, MRPS2, KARS1, AADAT, MTG1, MRPL10, DHTKD1, TRMT11, CPS1, C8orf82, RPL10A, GCSH, MRPL37, NUCB2, MFF, IDI1, GLRX5, MRPL46, NDUFAF4, MRPL27, ALKBH1, HSPA1B, MARS2, NLRX1, HSDL2, SFXN4, CPOX, ACAD9, CCDC51, BCAT2, AK2, PMPCB, ARF5, MRPL49, STOML2, MTFR1, FASN, UQCC4, RNASEH1, DNAJC30, SHMT1, DBT, ACO2, ETFA, SLC16A7, COQ8A, MTERF1, SUCLG1, TARS2, PCBD2, NDUFB8, VDAC1, HARS2, COX7C, ACSL1, COX17, MRPL24, ATP5MC1, STAU1, HTATIP2, HIBADH, HIBCH, HAGH, FASTKD2, GSTZ1, HIGD1A, PUS1, RPL35A, SDHAF1, PXMP2, TIMMDC1, SLC37A4, DHODH, NDUFAF2, PRDX5, GFM2, ALDH6A1, MRPL20, MT-ND3, MYG1, NDUFS4, ISCU, ACADSB, MRPL30, DARS2, ARG2, NDUFS8, RMND1, SFXN1, ACSS3, PNPLA8, ACADM, LYRM9, SPTLC2, TCIRG1, ABCB8, PDHX, HDHD5, CBR4, SLC25A44, MLYCD, MT-CO2, HSPD1, PRXL2A, MDH1, PCK2, MTERF4, NDUFB7, COX10, NDUFB6, MTIF2, PSMA6, SRSF9, ECH1, ERAL1, MRPL38, TXNDC9, HDHD3, SAMM50, PRELID3B, SLC30A6, MTX2, ACOT7, COX18, MRPS16, COXFA4L3, GATM, FAHD2A, GPX1, CYB5R3, BNIP3, LETM1, ACOT2, TIMM8A, TXNRD1, ARL2, COMTD1, GOLPH3, SETD9, NADK2, GPI, MICU1, TWNK, PDE12, MFN2, SCP2, DNAJA3, GK, UQCRFS1, MGST1, MRPL58, EMC2, SMDT1, TDRKH, SLC25A11, L2HGDH, PTGR3, TOP3A, P4HB, TXN2, OSGEPL1, GTPBP10, PARK7, MRPL50
